Paper: PMC8846978
Source: Rummagene, which extracts columns of genes from supplementary tables. Genes are given as human symbols even where the study used another organism, and not in the table's order.

Column: ECAM2022-1638740.nxml--Target
Caption: and protein amino acid residues of the proteins. Lower binding energies indicated better docking (**Table 3**)  Results of docking Renshen and Chaihu herb pair components with core targetsAKT1MAPK3PPARAPPARGSIRT1STAT3TNFTP53
Genes (7): AKT1, MAPK3, PPARA, PPARG, SIRT1, STAT3, TNF
